Gene lists read by software from the paper's tables and supplementary files (Rummagene). Names were converted to human gene symbols, whatever the organism studied; row order is not kept.

Genes (45): HAL, HLA-C, ALAS2, CD52, SCN10A, NUDT3, LHX9, GYPC, ACADS, STK32C, RAB5C, SETD5, MOCOS, GCG, SLC17A6, PDYN, GPR6, DHX9, ERAS, MAPK8IP1, SNW1, PAH, IL1RN, CHMP4B, CACNG1, MAG, KIF15, RGL1, PIEZO1, SLC38A4, APBA1, HCLS1, PRRC2A, PELI2, CHST11, RHOA, HES6, CRH, DRD2, PPP3R1, BST2, CERS5, OXT, CAMK2A, HLA-DRB1
Column: v1.xml-Table_2-Gene_Name

Paper: PMC3260345
